Paper: PMC9706707 (part 12 of 20)
Source: Rummagene, which extracts columns of genes from supplementary tables. Genes are given as human symbols even where the study used another organism, and not in the table's order.

Column: mmc8.xlsx-Mouse-Unnamed_2
Genes (993): ADGRG7 EFNB2 ATG14 GNAL HTR2C CTXN2 RPS6KA2 SAMD7 DUS1L ONECUT2 DLX5 NEK8 PKNOX2 KRT12 RAD17 COA4 TMPRSS9 CHRM2 UBE3D AGPAT5 SLC35E1 RFX2 HBEGF FCHSD2 CEP55 ADCY8 NPY5R NFIC GABBR2 SMAD5 FRZB EIF2AK3 NDST4 DHRS3 RAMP2 USP46 PAX7 FRRS1L SLC10A2 CD164L2 SLC13A1 HSPA9 C1QL4 SLC4A5 CDH7 SLCO1C1 NHSL1 CTSS GALNT1 SLC5A12 POLR2H GPR37 PCDH10 DNAJB9 CNTN3 ALG8 EPHA8 IL2RA SEC14L1 PCP4 SLC18A2 DNM2 SLC5A7 STK10 SSTR1 HRH3 DPP10 SHMT1 FGB PRRX1 GRXCR1 ENPEP ALKBH2 GRXCR2 GABRA5 SLC6A15 FEZF1 SLC17A6 DHX40 BMP15 BLZF1 PPIL4 ITGA8 CALHM3 DHRS7C YEATS4 ZC4H2 SOST SIX6 TMEM100 TTC17 C8A LARP6 HOXD10 DPP9 C1QTNF2 ABCB6 GARNL3 MARS2 ROBO2 RGS21 IRX4 CPSF4 PRKD1 IL13RA2 PLIN2 PEX11G RBPJL EVX2 ATP13A1 PNPT1 NTS ST8SIA2 CLXN CBLN4 NKX1-2 IYD BPIFB6 AKR1D1 LRIT1 CRH CFAP144 CD40 NMUR2 EBF2 RALB WASL WDR48 RERGL VTCN1 PTPRQ AQP9 CNGA2 FGG SCO2 IRS4 TNFRSF21 TOX3 HABP2 MYOM3 GRIK2 SIX4 DMRT3 LRRC38 EIF4G3 TBX18 FASTKD4 TYRP1 IRX6 HS3ST2 NXPH2 C6 SPX SCRN2 SLC15A5 MAMDC2 CFTR GTPBP1 SLC7A10 FAM161B AASDH SERINC4 MYADML2 SLITRK3 RNF13 DPH2 GMIP MITF VPS37C RBBP5 RGL1 RSPO1 TMEM207 CDC20B FHL5 GPR139 SST GFRAL CHPF GABRP OTX1 SCG2 RASL12 SFRP4 SERTAD4 TTLL12 ISL1 C1orf210 FBF1 DIS3L2 HOXC12 TRAPPC13 PIK3C2G CLVS2 AGPAT4 ABCD3 HOXC11 CCDC172 PRIM2 ELMO3 TMEM47 TMEM168 CHRNA4 TULP1 CFAP65 MINAR2 GSX2 NKX2-2 LHX9 PGAP1 RHBDL3 TNKS2 TCF15 GMEB1 RUNX1T1 KLHL40 RERG FERD3L SYT10 PAX1 EXD1 CDX4 EMP2 E2F7 LRFN5 PAX3 CCRL2 SOX14 FGF18 VPS11 PMP2 VGLL2 RNF6 TMTC4 LGI1 ATP12A NDNF PIK3C3 TYR CFAP45 RGS7BP PLCXD3 PRIMPOL TAC1 GABRG1 LRRC15 ALS2 NTF3 GSTT4 KCNH5 SIX3 COL8A1 BNC1 GDAP2 GABRA2 F2RL3 ADCY2 SLC7A14 FGF6 TRH HCN1 CA10 DNASE2B CUTC CPB1 NOX3 CRX TCAIM TM9SF2 HAPLN4 STRA6 RAB23 HOXB9 MAFG RPUSD1 MYF5 PDE10A GLOD5 ASZ1 CXCL14 GDNF BARX2 ITGB6 SMOC2 CSRNP3 C1QL2 ARSI SCN10A RSPO3 MYMK IL1RAPL2 KDELR2 RAB40C TAX1BP1 HOXC6 VSTM2A UBR1 SLC25A21 DMRT1 MXRA8 GJD2 CRYBB1 RCC1 LRRC52 GPD2 SYCN RBFOX1 FLRT2 GDF6 UNC93B1 AGTR2 PMCH WDR47 SOX17 PPP2R5D MTMR7 GPATCH2 HELQ RHCG CARTPT PROK1 GUCA2B DMP1 RNF19A TBX5 THSD4 CALB2 GIP A4GNT ESRRG PLA2G7 HOXB13 MICU3 PRKCD LAP3 DLX6 TCF7L2 CNTN6 ADRA1A SCTR CEP89 ARHGAP18 RASSF10 PYGO1 SLC9D1 NCOA5 RHOV NPVF OTC MADD TLCD1 WDR37 IL12B DENND2D TRIM29 PFKFB3 TH ATP1B4 KIAA0319L NR2F1 GLRA2 TRPM8 MAU2 TENT5D GRIA2 PDSS1 KPNA3 NUDCD1 ELMOD1 RAB17 HS3ST5 CAPN13 NEUROD6 MEPE ROS1 DRGX TMEFF2 OPCML WDR72 TRAIP MTPN HHLA1 SALL1 CALCR CPLX2 SLC26A9 RHBDD1 LRP8 HOXC10 GJA1 NR1H4 CHD7 SLITRK1 VAV2 STC2 NPEPPS CIDEC TSKU EPYC SNAP25 IL33R TFF2 CPLX3 VEGFD ARHGAP28 HNF1B MAPRE2 KCNK2 CHAT CACNG7 PLD5 GABRA3 MGAT4C TECRL RGS8 DNMBP EGFR DCAF15 HAO2 TMEM174 TM4SF4 MMP27 ZIC3 ASB18 HNF4G MSMP TLK1 IL18R1 FGL1 CDCP2 BMP2 EDNRA BTBD6 BRAP ADGRL4 EFEMP1 NOP14 KCNK1 TFCP2 C11orf52 FEV EPB41L5 SARDH DLL4 MATK INSYN1 GNB4 G6PC2 PRLH RDH10 ACTC1 HDC USP48 ADAMTS19 SLC8A2 ADAMTS20 LSAMP SPATA4 RGR HAND1 SPINK6 SLC27A4 EYA1 CYB5D2 MC4R PGM2L1 USP37 SPACA9 MRPS22 SOX9 SCGN NPS RNASE12 HELT LGALS3 SLC39A12 NXPH1 ZMAT4 GPR158 PTPRZ1 HNF4A FAM180A TBX22 SMYD4 WBP1 LMO1 NOL4 ADGRA1 HAND2 POSTN AGT SORCS1 ACVR1B MAT1A DNAJC22 FUT9 TMEM61 STAC3 DENND2A EMX2 SOD3 UHRF1 ANO4 OTUD7B KCNA4 ARL14 TMEM179 TTC29 PHYHIP SMTNL2 FIBIN TMEM26 PPP1R3A ANKRD40 SCEL FARP1 OPN5 EPHA5 NGF ACE2 SYNPR IL17RD DCTN4 ABCB8 SLC7A5 GORAB PPP1R42 SVEP1 PLA2G6 OPN4 SCAF4 LRRTM1 UBTF LACTB AP3M2 CTNNA1 PLOD1 MIEF2 MAS1 TXNRD1 MFAP5 CPN1 DMBX1 CBX4 DDX59 CLK1 OPTC NPY2R COMMD9 SLC25A14 F13B TRIM55 TMEM39A FGF8 CLDN14 FKBP6 RFX6 ADSS1 CRABP1 KCNF1 MYOCD TAAR2 PDE1C COL12A1 PSMD1 NPY RAB7B PRDM6 SMPX CRP SLC61A1 MT4 MMACHC SLC25A25 APOA4 WT1 TRPC7 SP5 WIF1 KLHL38 PPFIA2 TFAP2C USH1G BBOX1 FPGT EGFLAM ETV5 GNAT3 ABCC8 TGM2 KCNA10 TIPE3 SNTG1 TRMT61A PDCD4 KPNB1 HOXB5 CLDN1 LHX6 FAM43B RPL3L CRNKL1 LECT2 GC NHSL3 OGDHL LMNB2 RAB33B GPR26 IGF1 SPP2 C8orf34 CIT EPHA7 PRDM10 SEC23A PECR TBC1D31 PXYLP1 EIF5B CNTN4 NOS1 GJA5 DMRTA2 GABRA1 GPR149 RAP1GDS1 C3orf38 PRPF38A PLAA CDH18 SLC25A29 FAM161A ITGBL1 TMEM120B TCF21 CLCA1 TNS4 ELP4 SIX2 CCK GAPVD1 UBE2J2 GABRA6 RASSF7 IPO9 RBP3 BCO1 SERTM1 DHDDS CGA IDUA METTL13 SMYD1 SLC6A1 POU3F4 PRRX2 GSS CCDC174 BMP5 NKX2-3 ENOX1 PIRT NR0B1 TBC1D12 HRH2 PRKD3 NMNAT1 PATL1 PDGFRL TNMD KCNV1 PIGH G6PC1 TMEM114 GALNT13 CDK15 NSD3 LRCH2 OLFM3 ZIC1 MPZL3 TENM3 CDC6 HOXC13 GPR87 VAX1 SNX11 IGSF21 FTMT MEPCE LINGO1 CLPS PALS1 JPH1 COQ10A FSTL5 PPP1R3C TM2D1 RASSF9 CAMK4 EXOG IRX5 ADIPOQ VAT1L REN IPO13 TWF1 LMX1A SVOP ADAMTS15 HSD17B7 SLC41A1 TMEM263 ASTN1 DNAL4 LAMA4 PGD UBE3B HTRA3 PCK1 LYPD1 STMN2 GPR119 CER1 F9 ASIC5 UBLCP1 CYP7A1 OTOP1 SLC6A2 FDX1 SCNN1G TDRD5 MYPN BHLHE40 MMP16 HMGCS2 LRIT2 GKN2 RHOJ PRELP MYOC POFUT4 PPP4R1 RILPL1 FOXS1 ASB4 SYT14 NKX2-1 NHLRC2 TRIM13 CDON ALX1 CABP2 KERA MLST8 FBXL7 PLK4 HSD17B4 ATRIP ASB10 NOX4 SAMD5 IGF2BP1 FOXA2 CTU2 UNC5D CDH10 GRIN2B HMGCLL1 CACNA2D1 CLEC3A ENPP6 MEOX2 ZDHHC13 XRCC2 PDZRN4 GFRA2 SFXN1 SLC5A1 MYF6 VGLL3 GULP1 DPP6 PAK5 TMEM252 XPNPEP3 DPYSL3 SLITRK6 CLDN16 ACADSB CIMIP1 STRA8 WNT7B CNTN5 HOXD13 CCDC60 BSX RAG2 CDH22 CCDC59 FRA10AC1 HAPLN1 EYA3 ENTPD7 NPY1R GPR12 TADA3 MDFI HTR4 CENATAC GUCD1 MYOD1 C6orf89 CACNG5 STC1 PRRG4 GPR50 ZSWIM3 KCNN2 DPYSL5 APOH ISLR FEZF2 TIAM2 MTERF2 PROS1 EXOC1L CNTN1 FGF16 SPART CBLN2 KLRG2 MC2R HOXD12 C1QA FOXG1 CSMD3 CHEK2 TEAD4 GABRA4 FABP6 NALCN FLRT3 CCKAR KCNJ3 EMILIN3 FOXA1 EYA4 AQP4 CASQ2 AHSG TSHZ3 CCNO USH1C DNAH5 FRMPD4 RACGAP1 SPHKAP WNT8A RFX3 ODF1 CACNG3 SLC5A8 CLRN2 NKX2-5 MGME1 GATA5 ONECUT1 SNX8 LGI3 FAP SMARCC2 KLHL1 PLPP4 LHX8 PUS10 MCMBP UBN1 SYNDIG1 PICK1 SLC6A5 SPRY2 LRRTM4 CCR5 FSHR NOL7 RPRM TNNI1 TMEM69 PI15 SIX1 PRDM14 PLPPR1 LPCAT1 KLHL5 SERPINB5 ERLIN2 AQP2 FETUB NECTIN4 ANO1 MSGN1 GABRB2 GDE1 ELAVL2 NRSN1 FIGN DUSP26 APBA3 FAM135B KCNIP1 SLC41A3 GP2 DCAF5 CLCA2 BBOF1 TMEM135 ANO3 EDN2 GYS2 MED12 MTNR1A MBTD1 MDFIC2 FGF10 MSI1 TFAP2B ATOH7 SLC2A2 METTL15 IAH1 BCORL1 CHRD PTPN5 TBX4 OSCP1 BRINP1 PCDHAC2 CPZ PRDM13 ADGRG5 EPS8L3 CA2 DLX2 PPP1R1C LRRC39 IL22RA2 HOXD8 SLC23A1 CADPS2 KCNK3 DHX35 SLC38A3 RGS4 PPP1R1A LSS TCF24 MRPS25 KLF10 PLSCR5 UCHL1 GAP43 FREM2 CRYBA2 RCOR1 TRPC4 GRID2 PTPDC1 GHSR TMEM98 AGXT2 PTHLH CIB3 HAO1 RNF214 ACP2 TATDN1 ETNPPL PHYHIPL MOB3C MYOG MGAT4D PCSK2 NMBR GCG OTOP3 DNAJC5 NEK3 PLA2G12B PTPRD SULF1

Column: mmc8.xlsx-Mouse-Unnamed_3
Genes (996): NMI PEBP4 HOXD10 SPON1 SUCLG1 DDX41 STAC3 OSTM1 INTS15 CBLN2 RBM18 LAMA3 ACTR1A COG7 GNAT3 WDR48 BTG1 WIF1 FEV HYAL2 CCDC88A THOC5 SPTLC1 PDLIM5 GNAL SYTL4 MYOZ1 MEAK7 DAD1 CRAT MKS1 BTBD3 TRIM35 GRIN2B CYB5R3 TAB3 CAMK4 ADCY8 NDST4 ACSM5 MGAT4D GULP1 EPS8 SNX8 ACER2 FERD3L RASGRF1 RRN3 LMX1A ASIC4 PICALM SIX6 SRBD1 RARS1 MFAP5 GRM1 ADCY5 MIB1 FABP2 TSPAN4 HAND2 TCF7L2 EVX2 NPAS3 FAABTP LIMD2 INIP PAG1 IL18 RPE65 TJP3 KCNV1 TPI1 MYF5 MBOAT1 KIF5A GATB NR1H3 PRKAR2B CRX PPP1R3A PRDM14 DBR1 HTR1F NUBP2 DDX31 DENND6A DCBLD2 ORC2 SLC38A10 TAB1 KDM5A HOXC9 GATD1 NAT10 SPINK4 STRADB IRF5 HECW1 SMAP2 KIF9 MEPE PCDH19 SF3B1 VPS50 ADGRG6 IRX4 SDE2 PRDX3 TLX1 U2SURP CLVS2 ST8SIA4 SIRAL1 MYOG CACNB1 IARS1 FOXI1 SAMSN1 TSLIG1 FTO TM4SF4 HIVEP2 HYOU1 INSIG1 MSANTD4 KCNG2 SERPIND1 HTRA3 LRRC18 DMRT2 HYPK TGM6 SLC24A2 CHAC2 RPRM CRYBB3 VAX1 ATRIP TASOR FOXA2 TASL ARHGAP18 NDUFA10 NKX2-2 TYR UBAC1 TSPAN1 FAM81A PIGV RC3H2 ITPR1 SNCA BMP5 MTNR1A RAB40C ERC1 C1QL2 ST8SIA6 OPN4 DERL2 ANO4 TRIM50 TMEM86A ACOT8 PRDM6 EBF3 XYLT2 SEPTIN10 EVI5L P2RY14 MEF2C DRGX MAMDC2 FMOD SEPSECS TCEANC2 STX2 RECQL5 MSX1 NDUFB10 KCNJ2 GPM6B LRRTM3 ARHGEF39 DRD5 PPP6R3 PHC3 KANK3 ARL15 CHRD DNM1 DCPS SNCG ZIC3 FAM221A CTNNA3 RABEPK CRYBA1 BTRC KCNT2 MGAT5 SYNDIG1 WDR41 LRRC10 GCN1 DCDC2 ATOH7 CFAP100 NMUR2 FBXL2 PYGB KAT6B ASH1L ZMYND12 COL8A1 MINDY3 GALNT3 SEMA3G LPO MAPK10 CCDC174 SPRYD7 IRX6 SNRNP40 ANXA10 VAT1 RNF169 SLC6A13 TSR3 NEUROD6 NR0B1 RHOT1 DTX4 IRAK2 SLC2A6 SERTM1 GPM6A GALK2 ZNF521 ABI1 VPS13D CRH PANK2 ADAM23 CLDN14 GABRA4 PLA2G12B FIS1 ZNF513 NPY5R CREM CEL CPEB4 GLDN QSOX1 EXOSC2 MCCC1 KTN1 ITGA4 MCTS1 KCTD12 NOA1 NPVF RGMA PMP2 METAP1 ADD3 SLC61A1 HSF4 SF3B3 MED31 COP1 PCF11 GABRA1 NTNG1 SPNS2 P4HB IL18RAP TMEM120B ACBD6 ARHGAP5 TFAP2D ANKRD27 ITPRIPL2 JPT2 PLXDC2 QTRT2 KCNN1 CLRN1 SLC6A11 TRMT61A SLC38A12 AXIN1 DES NPY FREM1 RTRAF KLHDC2 GCNT2 PRKCI PTGES FANCL MYD88 FIG4 SETD4 TXNDC11 GPC3 OLFML2B ENPEP ABRACL EMX2 GADD45A CDPF1 PCDH10 ELMO3 PRLH TMEM174 LGR4 APOOL LRIG2 CHMP2B R3HDML NDUFB7 SLC6A4 TMEM237 SIRT1 ARHGAP24 GDF2 SPDEF CHD9 TRPM8 SSTR5 NMT2 NUDT12 ASZ1 STXBP3 GRXCR2 PKN1 OPN5 NF2 ENC1 ENTPD3 FBXO48 GCM1 FURIN KLHL2 ANGPT4 IKZF2 USP5 DEGS2 ITGA3 CRABP1 CTNNA1 R3HDM4 KCNJ6 CER1 PPM1F PYGO1 ACTR5 QARS1 TAAR2 IFNK ITGA6 FNIP1 CLDN19 IARS2 ABCC1 NOL6 KLF6 SLC22A15 SIX2 POU3F4 APP GRXCR1 BRINP1 CPT2 BBOF1 CUX2 STOML2 EOGT CCDC18 PIRT ACADSB B3GNT9 IQGAP1 LPP ANGPTL7 PPFIA2 PAX2 PTGFR SP3 DCP2 ZBTB17 RFLNB SACK1B MASTL ACKR4 PRKAG2 PLCG1 HS3ST5 DHX30 PRKAG3 TSC2 HYKK SYT10 SARS1 HTR2C LMBRD2 SLC35D1 EML3 ATG3 MORN4 DGKH NHSL3 WWP2 GSTZ1 ATP6V1A GLI1 IL1RAPL2 CSF3R ARX BRPF1 EXOC2 GUCY1B1 CFAP90 ENPP2 DCX TBX18 GSX2 MEGF11 C2orf42 SCYL2 LDLRAD4 NEDD9 CRISPLD1 ACAP3 SEC23B ADPRS MICALL1 AK7 PRADC1 RAVER2 HHATL TSPAN10 SLC9A7 MRPL3 CIAO3 SLC25A13 GABRP JDP2 GUCA2B MED22 TEKT1 IGSF6 NOX3 KIF13A SNIP1 DDX5 MRPL28 KANSL3 COQ10A TLE4 GCNT3 EEIG2 PCDHAC2 ZHX2 NXPH1 LMLN TECRL SYK MGAT3 WFS1 ROS1 SPATA17 PAN2 CCNJL RECQL ACAP1 TBCCD1 DPAGT1 SEL1L PLA2G2E MYMK UBE3A RXRG CCDC85A BPNT2 DERL1 PNISR FEZ2 FZD4 SLC20A1 MAPK8IP2 RBM39 LMO2 HTR2B ANGPT2 GCK LGI1 OPRK1 MTMR7 STMN4 FBP2 RBM22 LHX8 PSMB7 CCDC59 SOX14 LRRC47 TRMT13 FUT8 NAALAD2 STARD8 KLHL28 DCLRE1C SCFD1 SLC41A2 KIFC3 STXBP5L GMPPA RUVBL1 GABRA6 PDE3B MOGS ZBTB43 TLX3 TBC1D8 ACTR8 CDK14 PIK3C2G CCND3 PIBF1 ADGRD1 IRS4 SSX2IP FANCI REPS1 WDR59 TTLL1 PAH KCNG1 CORIN CRYBA2 GHITM SP5 ARG2 HOXD12 CAMK2G ILK CSTF1 TAL1 CBLN4 LZTS3 FFAR2 TRPC4 AGTR2 LRRC8D GKN2 HSD17B10 GPR26 ALG12 LARP6 SDSL PAX3 CUL4B BPIFB6 SLITRK1 CLEC1B ABCF3 PIGK MBD5 TBL1XR1 MTG2 BSX NFASC FMO3 SEC13 LIN54 DIPK2B RBM6 HMCN1 S1PR1 BLZF1 UAP1 NPY2R CDC42BPB MATN4 PIK3CB LSM4 DPYSL2 ZNF462 PCGF5 GABRA5 GPR139 SCMH1 NMNAT1 PARD6B NR3C1 PAPPA2 CARTPT RPS6KA6 TMED5 OLFM4 FOXN2 ZNF830 ASCC1 RDH5 SLC68A1 CCNI ILRUN MSMP ITGBL1 HPS3 KERA CACUL1 HOXC13 SIK3 CCRL2 RELCH MVB12B ZNF318 PLPPR4 CIAPIN1 SMARCAD1 STK26 TAF6L ANKRD44 WDR77 EXOC1L NKX2-5 HSD11B2 ATP12A HSD17B3 POPDC1 AVL9 LCP2 FAM234A CASD1 CLASP2 WEE1 PLXDC1 RP2 PDK2 SPINK6 OVCH2 VIP LHFPL4 COPS7A RUBCNL ITGA1 NUDT1 CRYBA4 ABLIM2 DBT CACNG3 NDUFB6 STXBP5 GJD2 RDH14 SLC25A28 ADGRG5 ECM2 LSM10 SBSPON MBOAT2 GRID1 MBLAC2 DDX51 B3GAT2 GFRAL INTS8 SLC24A3 NRGN SMAD6 CNGA2 ACVR2A ARHGEF16 COG2 PIAS1 CRTAM NXPH2 CNNM1 RGS10 RNF19B LEPROTL1 SNTN GLE1 QKI LONRF1 CSRP2 TRAT1 FGF5 KIF6 P2RX2 A4GNT LRRTM4 CTBS SMAD3 UPB1 MFSD1 NDC1 SAMD11 ATF2 SNRPC CACNG5 DACT1 SH2B3 NEK7 CLDN16 BAG3 FKBP10 EXOG IFFO1 F11 GLMN ELL2 RNF217 SMCHD1 CTXN2 POLH COX4I1 TRAFD1 DAO HOXD13 MYF6 FARSA PPP1R16B CDH8 INPP5K ZBTB35 NUP205 MYT1 FXR1 TIA1 USP15 TIAL1 RPF1 FEZF1 SLAIN1 APPL2 BMP15 DOCK8 IP6K2 CEP41 RUNX2 COPG1 HIP1 CPT1A HPCA TMEM207 FSHR PAFAH1B2 CNOT8 PDGFB TMEM38B CRADD SLC34A2 SLC27A4 RNF25 FSCN2 RUBCN PPP3CA NTF3 RERGL FBXO42 ABCB6 SLC16A12 S1PR2 CAPG HBEGF CMSS1 RSAD2 TLN2 FRMD4B ZDHHC20 RNF126 PPP1R9A XPOT TMEM64 TMEM263 C16orf89 TBX4 ALG2 SGMS2 TRIB2 SLC18A3 HELT ASCC3 CNIH3 HAGHL SLC5A12 PDAP1 DPYS GNPDA1 ACSL5 ERBIN RAB28 HYAL1 FA2H SMCO3 BAHD1 MC4R CAPN1 TMEM259 SLC2A8 BRF2 RABEP1 KCNC3 DENND4A ATP8A2 TBC1D23 HLF PIGB MDFIC2 CDC27 P3H3 BICC1 KLHL40 UBTF CDX4 CSDC2 GPR160 ACBD7 RRH NKX2-1 UROD TLE1 ZC3H10 INVS RAP1GAP C2CD4C YOD1 ATP6V0A4 TECTB F13A1 MICAL1 THSD1 ESYT1 PRDX4 GLP2R TMEM214 SYDE2 HOXD3 TLN1 MAP2K4 ERGIC2 PCP4L1 LRP8 ABR PLAT ATP6V0A1 DHRS3 GFUS KLHL1 PIK3R6 SLC13A3 SLC12A2 CA10 SLC4A3 E4F1 VPS72 CCDC93 UNC50 GABRG2 YIPF3 STT3B RFX6 SIX3 MST1 TBCK CYB561A3 PALMD NOP14 GTF2E2 GBF1 CRELD2 SDF2 ZNF827 MYBPC3 MATN2 WDR74 EFR3B PANK3 LMTK1 WDR37 CPA6 CLEC3A LMNB2 FSTL4 CD86 PTGR3 ANKRD34B ACSS1 VSIG10 SHROOM4 FAM43B REN SLITRK3 ZMAT5 TBC1D7 PPARGC1A CDC50A KLF8 MRPL44 TAC1 POLR1B DNAAF1 ACTN4 DHRS7C GPATCH1 SCN10A NR2C2 IMPG1 RBM26 RIMS3 ZFPM2 BNIP3 KCNMB1 AAAS CPEB1 PSMD13 IHH ADD1 PAPOLG CRYGN HAND1 FAM117A MYLK2 STK4 SLC35F3 RASGRP3 HTR2A EDEM3 RHCG RTKN2 COQ9 DEUP1 BUD23 CEP250 TMEM252 LRRC38 CNOT2 KDM2B SAMD14 PIAS3 DCTN1 AVPR1B PHTF2 NIPAL3 AOX1 AKT2 MAIP1 GPR171 DPYSL3 TPH2 VEZF1 OLFM3 CRYAB AFDN FNDC3A SNAP91 ASB6 TRAPPC11 TMEM132A PSMD4 EYA4 FASTKD1 VPS35L GABRG1 ARR3 ELP2 COPS3 FILIP1 THOP1 JAK1 GTF3C1 MLST8 WDR91 RFC4 ROR1 MIOS RGS21 SART3 TXLNA MRPS11 STK32A TMEM165 RBP3 GAREM1 IRX3 HAO2 EXOC3 GATA4 GHRHR DDAH1

Column: mmc8.xlsx-Mouse-Unnamed_4
Genes (995): RASGEF1A SCN10A SIX1 GNAI1 OSR1 THOC1 ADPRS GJB1 PGAM5 GUCD1 DHX58 PSMB2 USP35 ANKRD54 TMEM120A PCP4 SLC61A1 IFI35 TULP1 DHX35 BMP7 S100Z GLTP DSG2 SLC32A1 TTBK1 FAM219B MSS51 MPP2 APBB1 HIVEP2 ARSB COMMD10 LHX1 CDA NPY2R TRIM45 VBP1 PDS5B ZBTB46 LIN9 PIK3R1 CCDC172 SYT1 FKBP9 CYP26A1 MVP GMIP CHAT ITGA9 KDM5A CEP55 GPC4 COLGALT2 MCU ADCY2 NECTIN4 APOO EPS15 FTO SERBP1 FAM78B NPRL3 ERBB2 LMX1B MYF5 SEMA3A KCNN2 ANXA10 EFR3B EOGT TRAF4 AGO1 PHAX NDUFA10 SCPEP1 BTBD19 ITGA2 THAP1 BAZ2B ETAA1 CCT7 KIF18B GFRA2 SETBP1 GORASP2 SOX6 G3BP2 C1orf216 ZMYND10 EIF3F MED1 CCDC122 LYSET RNF217 NKX2-3 MYOM3 ATXN1 HOXC10 RWDD3 HOXD10 CUL4A FHIP2A COL5A2 FETUB ASIC1 ELOVL2 TTI1 OGFOD1 ZDHHC8 STX6 EHF UCHL1 CABP7 SAMD4B LHX9 SAMD7 ACHE STK35 WDR81 GPX7 GHRH DPP10 KIRREL3 MEX3B ACSF2 GCM2 HCN1 CHRNA9 WNT16 EIF4E1B RAG2 GLA CEP120 MLLT1 ST3GAL1 RNF38 SZRD1 MGST1 USH1G NOC3L USP14 ASAP2 RGS21 SERTM1 FERD3L SMAD5 ZNF830 PSMC3IP KCND3 KCNJ15 RTRAF SDSL WFS1 LMNB2 TBC1D8 ASB18 AGR2 SLC2A12 GLRX5 NCKAP1 CCDC117 RAPGEFL1 ARPC3 RAP1GAP SAP30 INAVA PTHLH E2F3 TGFB3 BMP4 UBOX5 SEC14L1 PHF2 BDNF MTPAP RAD52 SIRT3 SLC39A12 RAB11FIP4 GINS3 MANEA PCMTD1 KLHL38 MYB AKR1D1 SLC25A14 NID1 TIMM10 ADRB2 CHRD HOXB6 TICRR NSG1 NPY PLK4 POMT1 DNM1 UROS EGFLAM BZW2 TH BSDC1 INSYN1 ATP6V1G3 FYCO1 PTBP1 DENND5A CEP131 PIGB HSD11B2 UQCRC1 NKX2-1 SLC26A11 IDH2 HS3ST5 NGF CCDC167 ADAMTS7 TUBD1 DTHD1 AGXT2 PRPF6 ENPP2 SLCO3A1 MYO19 OGDHL ODF1 PGAP1 TRAIP RND3 ACTR5 STK40 ELMOD3 PLIN1 DPP6 RHAG RNF139 CHST12 HOXC6 SAMHD1 RARA CDC20 MAPRE3 ATXN7L1 CYP11A1 HYPK REV3L PEPD PCDH1 SPARC PAN2 RIOX1 DNAH10 GABRA6 MCOLN2 DMXL1 FTCD TRPV2 ITGA1 EXOC8 RIC8A ST8SIA2 KLHL11 GPATCH8 DRC4 HSPG2 TNFAIP3 AP1B1 ZNF277 RPAP1 FHIP1B HMGCS2 POLG SLC38A7 DHX36 GLP2R LRRN3 SUOX CDC7 EIF4G2 GRM1 ARPP21 CARTPT SGMS2 PDE1A DDX52 DAGLB SH3BGRL2 FOSL2 AGPS SEZ6 SRMS GRK3 MECP2 VIT EVX2 SNX14 BTBD2 RASSF10 RTN4R VEZF1 SEMA4B MTF1 NAV1 AZIN2 CDH2 TMTC3 MBD5 ATF7IP TRAPPC9 TGM6 HHIP N4BP1 WDR43 SIK3 LYPD1 LRP12 RO60 PAK3 HERPUD2 SF3B1 ACTR3 SOCS5 METAP1 ALX3 PCBP2 MSX1 NOC2L CD81 NR2E1 SLC5A12 EXOC6 BARHL2 NRG2 RGN GTF2H3 LIG1 BHLHE40 STOM INHBC SAE1 EPRS1 GATAD2A SRGAP1 AK1 DCLRE1C GRXCR1 MT-CYB ADD2 ALX4 NFKB2 SAMD4A EIF3A TBR1 PSMC5 STRA8 RC3H2 SEPTIN7 RNF122 PPP1R21 RBM18 KDR STAP1 MIGA2 DCPS LAMA3 TTC13 IL17RD CHRND IRAG1 LEMD2 BLOC1S4 SERINC2 KBTBD2 MSH6 CDC23 NIPSNAP1 NRDC FES TOPBP1 HSPH1 EIF3G CANT1 PLEKHG5 CGGBP1 HMGCL SNW1 LZTFL1 EYA1 EN2 ADAMTS3 AKAP6 SLC38A12 C15orf61 DRC3 TEKT3 TMEM114 CACUL1 TACR2 ZMIZ1 NDUFS1 TRAF1 CARD10 ETNK1 RIC3 SNUPN HACD3 FGF22 PPIG ELAVL1 SLC15A4 IFNE HSPB8 POF1B DCAF17 KERA PRMT7 ESR1 SGK1 NEK7 BLK EXOC2 LLGL2 DCTN1 ABHD11 TRHR MYO1E NCLN KLHL28 HDDC3 MYCBP2 CEP128 SLC5A6 TTK TBC1D23 SLC18A2 SSTR3 TCF7L2 TRRAP NCOA5 AHCYL1 INSYN2B FIG4 RFX2 MCC MSI1 OPN5 GDF5 DBN1 RMND1 GEMIN5 TECTB SEC63 CPXM2 FEZF2 SLC25A25 KATNB1 MASTL DDX1 SLC38A9 FBXL5 NUP153 SLC51A PRIMPOL KPNB1 ATP10B HEMK2 PGGHG ASB8 HIRA CNOT4 TRIP11 CHRM4 IRX6 GATD1 USP12 LRRFIP1 ITGA7 DDOST PALD1 TTYH3 CRTAC1 SLC39A13 FKBP6 LRSAM1 CUBN HAND2 SSTR1 TMEM198 SLC22A7 LRRC52 PPP2R2A KIAA0930 CNTNAP1 TCIM STK38L DMRT3 CRNKL1 FZD7 PSMA4 LEPR DCAF12 SBDS MBTPS1 RALA NFKBIB HOXB9 ITGA3 RUVBL2 DAB2IP PLCE1 LRRC4C TELO2 PLA1A USP40 CLVS2 GADD45A CNOT6L POMT2 KRR1 LRCH1 SMOC1 CLRN2 TBC1D25 LHFPL4 TWF1 KIF2C APOOL WFIKKN1 AFDN TRH TLR4 KLHL41 RS1 IER5L OSBPL7 CD14 NCOA3 PLCB1 CHRNB3 PITX1 HUNK UBFD1 MT-ND1 SCRN3 KDM8 TPD52L2 KIFBP LUC7L3 CTR9 FGF23 ZNF804A FBXO2 NAA25 LONP2 HADHA HIF3A SGCE EXD2 SHISA4 CREB3L3 GYG1 B3GAT2 ORC1 CAV2 DOLK NDUFB3 MYOG MOGS PTPRD RAB6A CCDC174 KCNA4 MYADML2 UBLCP1 IQCH GNB1 MYOZ1 OSCP1 DHX15 CLEC1B SRCIN1 NEFL CDKAL1 EIF5B CYP26C1 GSX2 SIX4 GABRP TMEM129 MAP1S ZMAT4 MSTO1 CLEC1A CFAP97D1 MARK1 SMIM5 GOLGA5 PIK3C2B GMPS CTSB PLAG1 MIP CTDP1 ZDHHC22 AKAP10 RTN1 TVP23A EGFL7 INPPL1 SP4 HOXB4 SRP68 FTMT PLCD1 MKKS ARFGEF3 FNDC4 CRYGN EPHA4 CCNA1 MOCOS MSH2 PRDM2 CNP LTN1 GRK2 NSUN6 NET1 CAVIN1 KCNH2 LIN54 SPNS3 RBM14 ESR2 PARP16 RFC1 XPNPEP1 BUB1 CHST2 ARL14EP SAR1B DECR1 NPVF SUCO PRPF40A IGFALS RBMS3 CIAPIN1 ATP6V0A1 CNNM1 QRICH1 GNAO1 CALB2 CPLX1 MRTFA PCSK1 EIF2B3 CCND3 CACNB1 CEBPZ SLC25A37 TMEM184B TPX2 GPS1 TMEM59L FAM110D PREX2 CPT1A SIM2 TNPO1 CARMIL3 MACIR GRB10 HCFC2 INPP5F ZBTB26 ZBTB24 MYO7B BLZF1 PIGV IGSF11 PHC3 KDM4B IAH1 SF3B3 GOSR1 ELF5 ROCK1 EYA4 NHSL1 KIF13A RNF19B UCK2 LRBA CCNI CKS2 RNF34 CACNA2D3 SUPT6H RASD2 RTTN GATA6 NUMA1 RBMS1 GNPAT FHOD3 LRIG3 PTPRU SRSF11 EIF3H RAB23 ANKRD44 THYN1 PRR7 CDC73 ASB13 C8orf34 GAD1 RNF216 TM2D3 DCAKD DPY19L4 ATCAY MORC3 AMPH KDM7A IBA57 ASAH1 VWA3A PLA2G4F MPST PPP3CB UBAP2L WDR3 KCNC3 SLC5A10 LARP1B SSR2 BMF ARHGAP35 PRKAR1A JAM2 SGSM2 RELN ABHD5 IL13RA1 GJC1 MEPE ZC2HC1B UPRT NPS PARVA OXSR1 TRPS1 SH3GL1 GTF3C4 ANKIB1 CDH18 RRM1 EVX1 XRN2 FNBP1 TM9SF3 TMEM131 TNFRSF13C LASP1 ORAI2 EXTL2 ATG16L1 KMT5B GPM6A RAB11FIP3 BSX BCAR1 ANGPTL3 DOHH FCRLA MCMBP VPS11 EREG EXOC1L FUCA1 GRAP2 DTNBP1 PNISR WBP2 CDC42BPB NAXE EXOSC2 TIMM21 SLC6A7 JADE3 DBR1 POLR2E CHAC1 PMEL DRP2 DHRS3 CFD PAFAH2 VTI1B PDE10A DCUN1D3 CFAP65 RHBDD1 TBL2 ROCK2 LACTBL1 COL5A1 ESPL1 METTL25B UBN1 HHLA1 TMEM39B ID3 PNPLA7 B3GNT9 GADD45B PMPCB PIP5K1B NRIP3 EMILIN3 GDF2 CLDN1 MARK3 KIF4A SIX6 SEMA3B DOP1B PTPN14 CALD1 M1AP CYB561A3 B4GALT7 USP5 NSUN3 ARHGAP6 NTSR1 PDCD10 NDUFS3 WDR1 TTC29 SRPX2 SLC66A2 DNAJC22 SEPTIN12 SIPA1 VTI1A IFT25 SIN3A ANKRD2 PRKG2 CPM HMOX2 AMOTL1 OTX1 FARP1 ADGRB2 PHF12 RGS10 NKD1 IL12B HOXC12 EDF1 CNR1 KMT2C PAX5 ADAMTS17 FANCG RAPGEF3 VPS18 MTMR4 KIT POPDC1 DNAJB12 GLB1L C1QL2 SCFD1 SLC25A1 ACAA2 FGF10 GET1 EIF2S1 ASAP1 SLC4A8 KCNMB1 PLPP5 TENT5D NDC80 SFXN1 RPN2 SCN3A SP1 ARHGAP17 PELI2 SREK1IP1 MAP7D1 MRPL18 SUFU SLC1A2 FAM81B NIF3L1 XRN1 CA6 PARS2 ERGIC2 SOX17 TXNIP CHRNA1 CCNE1 MYLK2 S1PR4 DPYSL4 ENPP6 RPRD1B DMRT1 PLSCR5 MSMP NCAPG2 DYNC1H1 SLC25A48 ANKRD52 WDR41 FERMT1 KDM2A TXLNG GPR139 BTBD9 TSLIG1 BICDL1 DLGAP5 SNRNP40 SENP6 SEMA7A KLHDC1 RIPK2 NUDT16L1 PHC1 KLF15 FSD1 LIG3 TIAL1 HOXC13 JAKMIP3 RANBP1 YWHAH UBR2 TRIM28 CLCN7 TAAR2 PIGK BMP10 PNN HELT SH2D3C IFT56 AASDH RXRA CLSPN DISP1 LENG8 HOXD12 ZPR1 CRH RFC3 TMEM207 PAFAH1B2 CRY1 SEMA3F CEP85 SCEL TMC7 TMEM130 PCYT1A DLL4 PHACTR1 SCN3B SYTL4 ETV1 NFIB TAF6 E2F8 KLHL10 EXOSC9 ATP6V1B2 HHIPL2 GUK1 UPF2 NYAP2 TGM2 SLC30A2 CASP8AP2 PMM1

Column: mmc8.xlsx-Mouse-Unnamed_5
Genes (993): OXSR1 MTOR PTH MYO19 GATAD2B PSMD3 NOL6 C8B PHF2 LYPLAL1 VIRMA DMRT1 SLC43A3 BARX1 DDX23 ADA ASB15 KIF23 DYNC1I1 LHX8 GNG13 ISG20L2 IL12B GIP IRAK2 OMD EIF3A NT5E TFEB THYN1 DCUN1D4 NKX2-2 VSX2 KLHL41 CLRN2 YWHAB MC4R OSBPL2 TM9SF4 LDB3 RLF ZNF777 SUPV3L1 GRIP1 OPCML FIS1 HMOX2 DENND2A DDX55 DNAI3 CRABP1 STIM2 RAD51 MYF5 CBFB PPRC1 ABRA ALDOB LRRC1 NBAS TM9SF2 SLC68A1 MRPL40 TRIM23 GUCY1B1 KLHL30 KRT12 MTF2 AZIN1 DIS3L NT5C1A ALX4 NPEPPS ADPGK BLK SENP6 HORMAD1 HCN2 ITM2C RAD54L2 STARD3 AIRIM IL12A PPIB ZSWIM3 TMEM129 SLC7A10 WFIKKN2 AFAP1 USP49 P3H3 PEBP4 CAMSAP1 NEXMIF ZFHX4 PPP1R3C ING1 CCDC61 TLN2 NPVF PARP9 ST8SIA1 TOPBP1 METTL3 GPR119 GPR39 SMOX PKP2 CPB1 MTFR2 TMEM120A HOXD12 CACNB1 TFAP4 CLCN1 COMMD4 MYT1 INSYN1 EVX2 GABRA2 DHRS7C CEL CDC45 CREB1 RS1 PTPN4 CHODL ARAP2 NR5A1 PCARE CALHM3 RAB3IL1 POP4 SNX16 TMEM63B KLHL4 RPE65 HAO1 FTO CHRNA7 MC2R TFDP2 IPO5 LRRC10B PPFIA1 ZNF395 RRP12 CHAT MARCHF4 HNF1B ASB18 ATP8A1 SNW1 KCNIP2 ARHGEF39 HOXA3 PKNOX2 TOB2 DHX8 CACNG4 TNRC6A PDZRN3 NKX1-2 TMEM207 CYTL1 BICDL1 A4GNT MSX2 MMUT TRIM28 PDGFRL SH3GLB2 CCNH TNR GJD2 MGRN1 RSPH1 DMBX1 NUDT6 SLC4A1 GCG RHO ATIC KIAA1191 IFNE SYDE2 PLEKHF2 IL9 CMTM3 VAMP4 PAX7 SGMS2 SNED1 CNTNAP1 GALNT10 PHYHIP TADA2A HHLA1 CDC20 PITX1 DZANK1 SMOC2 TEK SPRYD3 TMEM114 MTRFR RCC2 GRIN2A RBL1 NADSYN1 FAM174B GPR68 OTOP3 ZER1 ALX3 COQ5 LRRC8D NEUROD4 DLGAP3 SLC7A11 SOX17 GTF2H3 DMXL1 NAALADL2 HIRA L3MBTL3 SCN3A HIBCH CNOT2 ELF5 SMOC1 CASP8AP2 FTCD CAPN13 APOA1 PHC3 MLLT1 FGF5 ESRRG TET2 TP53BP1 NCOA5 DCTN6 CAVIN4 MATN4 GDF2 ABHD6 USP2 COL9A1 REEP1 LARP1B NFIX GPR87 INHBA ADAM12 CYTH4 KCNQ3 HCN1 OTOS CCNG2 NRGN FGF16 PCBP2 CDC16 LRRC52 GPR142 PHAX KIF18A RDH5 MSGN1 TYR POLA1 APIP TMC5 CLMP EML3 CLEC3A SUV39H1 AP4E1 OPRM1 MPZL3 SLC25A33 LRRC15 SLC26A3 NYAP2 RHBDD1 NAV1 RGS21 GALR1 INTS12 SRBD1 MSL1 RIOK3 OTOF SLC16A2 CAV3 CRH IL21 LRFN5 SLC35H1 KLHL40 G3BP2 GABRA5 NOC3L SLC39A8 ARHGAP24 BSX GJA8 CTXN2 HOXC6 TERB1 RMND1 DLX3 SCN10A RCAN2 GMPPA LRRTM3 TPRA1 KIF2A SHISAL2A GADL1 EXOC7 FOXP1 LIN52 ERP27 SLC38A12 FARSA CKAP2L WDR7 UFL1 E2F3 RHOU NR3C1 OVCH2 CSDC2 PTPRF NIPSNAP1 SIX6 ACTN2 LAMA3 KLHL2 RANBP9 NEURL1 RFX6 MID1IP1 GAS6 PLAG1 PLA2G7 FAM20C CDH7 BRINP2 SRSF11 ECT2 IPO9 XRN2 PLPBP PAK3 MLX METTL5 LACTBL1 RBM48 TGM6 DCAF12 NFRKB SLC30A7 SLC38A10 RGMA KLHL35 KIF15 GRIFIN TAC1 SEZ6L DLX2 MMEL1 CREM TSPAN14 DGKI ENO4 SLF2 CDR2L SLC35B4 OSBPL7 MXRA8 ZP2 IGSF9B SCG3 WNT16 MAP3K21 MECOM ASB16 ADAM22 PANX3 EIF4E1B RNF111 KCNG1 TAS2R4 RIN2 PDIA4 LPP PAX5 ADCY8 PRSS35 CCDC186 BRINP3 SPDYA DEGS2 TRAK2 MC5R DAPP1 LAMP5 NAT10 HOXD3 IRX6 GABRR2 ANKRD39 CHRNB3 MOCS3 EHMT1 SLC25A20 SLC5A11 PMCH ARSA MPP2 EIF4G3 RAB34 PIK3C2B MEIOC TAF4 HPS3 APRT EVI5L GARS1 RASGEF1A ATE1 MEF2D PLPP5 FRS2 PRLH CDC73 WDR41 DMRT3 TFIP11 BPIFB6 RAB3B TMC6 SACK1F ADSS1 TFRC TFF2 ATP2B1 CNIH4 SLC4A5 SLC35F4 KCNH6 SDAD1 DRGX GABRD RNGTT IRX5 TFAP2D NPFFR1 NTRK1 MGARP TMEM161B CNOT4 MAN2A2 CDCP2 ABHD12 NTAN1 DCLK2 RBPMS JPT2 PCNA TTLL9 DRD3 FHIP1B LRRC3B UBE2Q1 AVL9 DBX1 PHF14 TBC1D8 TFAP2B CHRNA3 MAD2L1BP OMA1 GABRA6 MYO1A BATF3 TRAPPC12 FMO3 LRRN3 HTR1B GSC QPRT DYNC1LI1 NSF HELT METTL21A EXD2 LMX1A RBBP8NL LSM10 GNAL RNF34 FNBP1L PRPF4 IL19 FSTL4 PYGO1 URI1 USP33 FZD9 SEZ6 C1orf52 CDK15 SIX3 SLC38A9 ATP23 CA4 ANLN TRHR MBTD1 LPIN2 MEPE CDK1 BTRC CCNA1 RAB19 RASGRF1 TDG ABCA12 SLC22A16 PROM2 UCHL1 ANGPTL4 FEZF1 UBALD2 TUBGCP5 SLC30A2 FAM131B HTRA2 RPIA ATP8B3 OTUD4 CCDC172 ISL1 GLCE MAPK8IP2 KIF21B MLLT10 TBC1D2B ARL14EP EXOC1L DPYSL4 GABPB1 IL6R SLC7A2 TSN DNAJB5 ABCC5 TMEM53 HOMER2 EIF2B1 PHTF2 NRXN3 EPB42 HAND1 LZTS2 GPN1 CYB561D2 POR LRP2 STK38L C18orf63 MYADML2 POU4F3 DYTN LHX5 ESM1 GID8 KCNA4 AQR MSMP PRDM13 RAD9B PWWP2A NUP93 LHX1 FABP6 GRXCR1 ZMIZ1 TYRP1 FAM43A ENTPD3 RCOR1 CALR FANCG CACNG5 FXR1 GPR149 SIX2 NUBPL MEOX1 DHX30 PELI1 SRGAP3 BMP6 SLC35F3 MYCBP2 OTX2 GFRAL LPAR2 UHRF1 NFIB RBFOX2 NUMA1 CACNA2D3 TRAF5 RBM46 NOX3 PRIMPOL GHSR FSD1L DRAXIN FGF20 KCNH4 ANXA7 CRYBB2 HOXC11 TRMT10A RNASEL SPP2 CORO6 GPR55 SLC39A13 HOXD10 ARID3A GORASP1 PHKG1 NXPH2 CREBL2 FAM161A PDAP1 PPIL4 PRRX2 SCEL CMAS NDC1 DIRAS2 CA9 SEC24D KCNA10 FBXO32 ZNF687 CADPS2 GCM2 RAB35 EXOC8 PBRM1 STAT2 TBPL2 PTDSS1 JMY PRDM4 AP1B1 WSCD2 STRA8 CRYBA2 BNIP3 PTPRA TRUB1 CALCRL SLC4A10 SPOCK1 FAM76B EYA1 PCDH10 LVRN GCN1 INHA ZFYVE19 LTA4H MSH4 TBX22 VAX1 HDAC2 RNF32 TVP23A ASPA TM2D3 HAUS1 OVOL2 DMP1 ERMN ARL6 KDM2A FKBP5 EFCAB5 STUB1 KIAA1549L DLL4 RPN2 TRH NTMT1 UBE3D WNT5B TUBGCP3 CRYBA1 HOXC12 DYM SAP30 PNMT MOB3C DCAF10 AGTR2 EVX1 SPPL2B POLR1B SEC11A SLC25A42 ZNF76 TBC1D22B TRMT1L COPS7B ERI3 RAPGEF3 WNT7B DOCK3 WDR76 MNT FHL5 IL21R ABCG1 GAS2L3 BMP2 DIRAS1 TMEM267 ITFG2 ADAMTS19 TTC33 GFUS SOSTDC1 CCR6 TFEC GSTCD FOXS1 DMRTA2 ASB8 TMEM174 OPN5 FGF18 CHD7 LRP6 WNT1 SHTN1 SLC38A8 FOXN1 BSND OTUD7B HOXC13 FOXG1 GLRX5 FCRLA APEH EPYC MGME1 ANKMY2 HES5 MTFMT PRMT7 ZNF518A GPR139 VPS39 CDH22 ZC2HC1B CAMLG ASB7 PIK3C3 ITGB6 USP31 BMP3 ISLR2 NCOA6 AIP IGFBP4 RAB30 NWD2 PPARA TRIM45 TRIM67 E2F7 TAAR2 CABP7 CSTF3 CFAP144 GPC3 BCS1L HUNK RNPEP ZNF692 SYT11 CENPK PLA2G2E OTP GSK3B TFB1M IVD PSMG4 CLRN1 AZIN2 EPB41L5 DLX6 NOC2L TASOR NANS PGAM5 ST6GALNAC4 SLC18A3 SCN2A ZRANB3 SLC26A2 GTF2E2 MYH15 POU3F4 CALHM1 PGAP6 USP44 EXOG ACAT1 ASIC4 LOXL4 OSBPL8 KCNJ13 TPST1 NXPH1 TINAGL1 RRBP1 LY96 OPRL1 ELOVL4 SLC6A4 SSTR5 ST8SIA5 NUF2 SOX14 POLR3E IRS4 NALF2 TTI1 RBMS1 ERRFI1 TMEM39A KPNA4 CRB2 DIAPH3 ONECUT1 HCRTR1 PPL FERMT1 ERCC3 TMCC1 ARPC3 CD2AP DRD5 RRP15 NXPH4 M1AP SLC6A11 NMBR ANO10 NRDC ATP12A SERINC4 RGS7BP WNT8A DYNC1H1 RPAP1 TEKT2 PPFIA2 MIMS2 TIPRL LMNB2 KDM5A JAK1 RGS19 MRPS10 KIRREL3 DECR1 HMGXB3 MATN3 F8 DNMBP MFSD11 TEKT1 PLCZ1 DHX35 SMIM18 CPSF2 BMP15 PROSER1 AMIGO2 EPC1 FGF6 SEC61A1 KIF2C DAZAP1 SNTN ACSM3 U2SURP CUL5 HSD17B4 KCTD9 KCNK12 GPSM1 MTHFR ANKS1A PTPN1 LRRC75A DLX5 SNUPN ZBTB49 NEUROD6 PCDH12 ABCG8 ALKBH4 CEP44 TEKT3 PPP1R3B ZBTB7C PPM1L FGF8 MGAT4D INSRR TXLNB AKAP10 GPR50 ICA1 TTC1 ISL2 BARHL2 PDE6D SLC35F1 DYNLL2 RIC8B RBPJL SUCLG2 OR51E2 PLA2R1 TRAIP WDR3 TMF1 RAB7A RASD2 EIF2A GDF5 KERA SIK3 TLX3 WNT3A PMS1 SLC25A14 C1QL2 RIT1 CSMD3 ATP1B4 CYP46A1 SERPINC1 MINDY2 EPHA8 NR2C2 IRX4 UNC79 NR2E1 TBX5 CYP2U1 RALGAPB ETAA1 DGKH FIBCD1 TMEM59L CRHR2 TIFA RBM6 MYBPC1 LRRC59 NMUR2 CYSLTR1 SQLE CNOT6L KLHL10 TULP1 KCNC1
